Gene lists read by software from the paper's tables and supplementary files (Rummagene). Names were converted to human gene symbols, whatever the organism studied; row order is not kept.

Genes (6): F8, ATP5PF, F2, F7, F3, F5
Column: foods-11-00535.nxml--Fermentation
Caption: menaquinone conditions at pH 5.5 or 6.5, according to a complete 23 factorial design (**Table 1**)  Experimental design used to evaluate the effect of the type of incubation, carbon source, and pH on growth, biomass, metabolites production, and enzymatic activitiesF1F2F3F4F5F6F7F8

Paper: PMC8871477
